Gene lists read by software from the paper's tables and supplementary files (Rummagene). Names were converted to human gene symbols, whatever the organism studied; row order is not kept.

Genes (325): ABRACL ACTB ADGRE1 ADISSP AKAP9 ALDOA AREG ARGLU1 ARPC1B ATM ATP5F1E ATP5MK BANK1 BCLAF1 BTG1 BTG2 C12orf57 C3AR1 CALHM6 CALM1 CAST CCDC28A CCDC50 CCL4 CCL4L2 CCNL1 CD3E CD48 CD52 CD69 CD7 CD79B CD93 CDKN2D CELF2 CFD CFL1 CHMP1B CLIC1 CMC1 CORO1A COX6B1 COX6C CST7 CTSD CX3CR1 CXCL8 CXCR4 CYBA DDX17 DDX24 DDX3X DDX3Y DDX5 DIP2A DUSP1 DUSP2 DYNLL1 EAF2 EDF1 EGR1 EIF1 EIF1AY EIF3M EMB EMP3 ERH ETS1 FCAR FCER2 FCRL5 FGFBP2 FOS FOSB FTH1 FTL FUS FYB1 GABARAP GADD45B GCC2 GCH1 GIMAP1 GIMAP7 GIMAP8 GLRX GNLY GPBAR1 GPSM3 GZMB GZMH GZMM H1-3 H1-4 H3-3B H4C3 HIF1A HLA-C HLA-DPB1 HLA-DQB1 HLA-DRA HLA-DRB5 HLA-E HLA-F HMGB1 HNRNPA1 HNRNPA2B1 HNRNPA3 HNRNPDL HNRNPF HNRNPU HSP90AA1 HSPA1A HSPA5 HSPA8 ID2 IER2 IFITM1 IFITM2 IL13RA1 IL7R IRF1 ITGAM JUN JUNB JUND KCTD12 KIF2A KLF2 KLF4 KLF6 KLRB1 KLRG1 LAIR2 LAPTM5 LCP1 LGALS1 LGALS2 LITAF LRRFIP1 LSP1 LTB LUC7L3 MIF MIS18BP1 MNDA MPEG1 MT-ATP8 MT-CO1 MT-CO2 MT-CO3 MT-CYB MT-ND2 MT-ND3 MT-ND4L MT-ND5 MT-ND6 MT2A MYOM2 MZT2B NBPF14 NCF1 NCOR2 NDUFA1 NDUFA13 NFKBIA NFKBIZ NKG7 NKTR NUCLEOLIN OAZ1 OGA OPTN PABPC1 PARP14 PCM1 PCSK7 PDIA3 PFN1 PHF3 PIK3IP1 PIK3R1 PLAAT4 PLCG2 PLD4 PLEK PLP2 PMAIP1 PNISR PNN PNRC1 POLR2L PPIA PPP1R15A PPT1 PRDM2 PRMT2 PRP4K PRRC2C PSAP PSMB9 PTCH2 PTMA PTPRC RAB11FIP1 RAC2 RAP1B RBM25 RBM39 RBMX REL RESF1 RETN RGS2 RHOB RIPOR2 RPL10 RPL10A RPL11 RPL13 RPL17 RPL18 RPL18A RPL19 RPL21 RPL23 RPL23A RPL27A RPL28 RPL29 RPL3 RPL30 RPL32 RPL34 RPL35A RPL36 RPL36A RPL37 RPL37A RPL38 RPL39 RPL41 RPL7A RPL9 RPLP1 RPS10 RPS11 RPS15 RPS15A RPS17 RPS18 RPS19 RPS20 RPS21 RPS23 RPS25 RPS26 RPS27 RPS27A RPS28 RPS29 RPS3 RPS3A RPS4Y1 RPS7 RPS8 RPS9 RPSA RSRP1 S100A11 S100A12 S100A4 SBDS SEC61G SERBP1 SFPQ SGPP1 SH3BGRL3 SLC25A5 SLC7A7 SMAP2 SMCHD1 SMCO4 SMDT1 SNRPD2 SORL1 SRRM2 SRSF7 STK17B SYNE2 TCF25 TCF7 TCL1A THBS1 TKT TMEM107 TMEM176B TMPO TMSB10 TMSB4X TMT1A TNFAIP3 TNFSF10 TPM3 TRMT112 TSC22D3 TSPO TSTD1 TTC14 TUBA1B TUT4 TXNIP UBC UBL5 UQCRB VPREB3 VPS13C WDR74 YPEL5 YTHDC1 ZFP36 ZFP36L1 ZFP36L2 ZNF207 ZRANB2
Column: Table_3.xlsx-DEGenes-Gene
Caption: biologically significant DEGs are shown in Figure 2 , with the rest found in **Supplementary Table 3**  Differentially expressed genes between AS and healthy controls  Click here for additional data file

Genes (2210): AAK1 ABCF1 ABHD17A ABHD2 ABI1 ABI3 ABLIM1 ABRACL ACAA1 ACAP1 ACAP2 ACBD3 ACIN1 ACP1 ACTB ACTG1 ACTN4 ACTR2 ACTR3 ACTR6 ADAM10 ADAP1 ADAR ADD1 ADD3 ADGRE5 ADGRG1 ADH5 ADNP ADRB2 ADSS2 AFF4 AFTPH AGTPBP1 AHNAK AIP AKAP13 AKAP8L AKAP9 AKIRIN1 AKIRIN2 AKNA AKR1C3 AKT2 ALDOA ALOX5AP AMD1 ANAPC5 ANKLE2 ANKRD10 ANKRD11 ANKRD12 ANKRD13D ANKRD44 ANP32A ANP32B ANP32E ANTKMT ANXA1 ANXA2 ANXA6 AOAH AP2B1 AP2M1 AP2S1 AP3B1 APBB1IP APEX1 APLP2 APMAP APOBEC3G APOL6 APRT ARAP2 ARF1 ARF4 ARF5 ARF6 ARFGAP2 ARFGAP3 ARFGEF1 ARGLU1 ARHGAP1 ARHGAP15 ARHGAP25 ARHGAP30 ARHGAP45 ARHGAP9 ARHGDIA ARHGDIB ARHGEF1 ARHGEF3 ARHGEF9 ARID1B ARID4A ARID4B ARID5A ARID5B ARIH1 ARIH2 ARL14EP ARL4A ARL4C ARL5A ARL6IP1 ARL6IP4 ARL6IP5 ARLN ARPC1B ARPC2 ARPC3 ARPC4 ARPC5 ARPC5L ARPP19 ASAH1 ASCL2 ASH1L ATAD1 ATF4 ATF7IP ATG12 ATG13 ATM ATP1B3 ATP2B4 ATP5F1A ATP5F1B ATP5F1C ATP5F1D ATP5F1E ATP5IF1 ATP5MC1 ATP5MC2 ATP5MC3 ATP5ME ATP5MF ATP5MG ATP5MK ATP5PB ATP5PD ATP5PF ATP5PO ATP6AP2 ATP6V0B ATP6V0E1 ATP6V1E1 ATP6V1F ATP6V1G1 ATP8A1 ATRX ATXN2L ATXN7 ATXN7L3B AURKAIP1 AXIN1 B2M B4GALT1 BAD BAG1 BANF1 BAX BAZ1A BAZ2A BBLN BBX BCAS2 BCL11B BCL7C BCL9L BCLAF1 BDP1 BID BIN1 BIN2 BIRC2 BIRC6 BLCAP BLOC1S1 BLOC1S2 BLOC1S6 BLTP1 BMAL1 BNIP2 BOD1L1 BORCS7 BPTF BRD10 BRD2 BRD4 BRD7 BRD9 BRK1 BRWD1 BST2 BTBD7 BTF3 BTG1 BTG2 BTN3A1 BTN3A2 BTN3A3 BUB3 BUD31 BZW1 C11orf58 C12orf57 C12orf75 C16orf54 C19orf12 C19orf25 C1orf162 C1orf21 C1orf52 C1orf56 C5orf24 C6orf62 C9orf78 CAB39 CACYBP CALCOCO1 CALCOCO2 CALM1 CALM2 CALM3 CALR CAMLG CAND1 CANX CAP1 CAPN2 CAPNS1 CAPRIN1 CAPZA1 CAPZA2 CAPZB CARD16 CARD8 CASP8 CAST CBLB CBLL1 CBX3 CBX5 CCAR1 CCDC107 CCDC12 CCDC186 CCDC57 CCDC66 CCDC69 CCDC82 CCDC85B CCDC88C CCDC90B CCL4 CCL5 CCM2 CCND2 CCND3 CCNDBP1 CCNH CCNI CCNK CCNL1 CCSER2 CCT3 CCT4 CCT5 CCT6A CD160 CD164 CD2 CD226 CD247 CD300A CD37 CD38 CD44 CD46 CD47 CD48 CD52 CD53 CD63 CD69 CD7 CD74 CD81 CD99 CDC37 CDC40 CDC42 CDC42EP3 CDC42SE1 CDC42SE2 CDC5L CDK11A CDK2AP2 CDKN1B CDKN2D CDV3 CEBPB CEBPD CEBPZ CELF2 CEMIP2 CENPC CEP350 CEP78 CERK CFAP97 CFDP1 CFL1 CFLAR CGGBP1 CHCHD2 CHCHD7 CHD1 CHD2 CHD3 CHD4 CHD6 CHMP1A CHMP1B CHMP3 CHMP4A CHORDC1 CHRAC1 CHST12 CHST2 CHURC1 CIAO2B CIB1 CIRBP CIRSR CKLF CLEC2B CLEC2D CLIC1 CLIC3 CLINT1 CLK1 CLNS1A CLTA CLTB CMC1 CMIP CMTM6 CMTR2 CNOT1 CNOT2 CNOT4 CNOT6L CNOT7 CNPPD1 COA4 COMMD3 COMMD4 COMMD6 COMMD7 COMT COPA COPE COPS6 COQ10B CORO1A COX14 COX17 COX19 COX20 COX4I1 COX5B COX6A1 COX6B1 COX6C COX7A2 COX7B COX7C COX8A COXFA4 CPNE1 CPNE3 CRBN CRCP CREB1 CREBBP CREBRF CRIPT CRLF3 CSDE1 CSGALNACT2 CSK CSNK1A1 CSNK1D CSNK1G2 CSNK2A1 CSNK2B CST7 CSTB CTBP2 CTDSP1 CTDSP2 CTDSPL2 CTNNB1 CTSC CTSD CTSS CTSW CUL1 CUL5 CUTA CWC15 CWC22 CWF19L2 CX3CR1 CXCR4 CXXC5 CXorf38 CYB5B CYBA CYCS CYFIP2 CYLD CYP20A1 CYRIB CYTH1 CYTIP DAD1 DARS1 DAXX DAZAP2 DBF4 DBI DCAF5 DCAF7 DCP2 DCTN3 DDB1 DDHD1 DDIT4 DDT DDX1 DDX17 DDX21 DDX23 DDX24 DDX39A DDX39B DDX3X DDX3Y DDX46 DDX5 DDX52 DDX6 DECR1 DEK DENND2D DENND4C DENR DGKD DGKZ DHPS DHRS7 DHX15 DHX36 DHX9 DIAPH1 DIP2A DMTF1 DNAJA1 DNAJA2 DNAJB14 DNAJB6 DNAJC1 DNAJC19 DNAJC21 DNAJC7 DNAJC8 DNM2 DNMT1 DNTTIP2 DOCK10 DOCK11 DOCK8 DOK2 DPM3 DPP7 DPYD DPYSL2 DR1 DRAP1 DSTN DTHD1 DTX3L DUSP1 DUSP2 DUSP22 DUSP23 DUT DYNC1H1 DYNC1I2 DYNC1LI1 DYNLL1 DYNLL2 DYNLRB1 DYRK1A DYRK2 EAPP EBP EDF1 EEA1 EEF1A1 EEF1B2 EEF1D EEF2 EFHD2 EHBP1L1 EHD1 EID1 EIF1 EIF1AX EIF1B EIF2A EIF2AK1 EIF2AK2 EIF2S2 EIF2S3 EIF3A EIF3B EIF3D EIF3E EIF3F EIF3G EIF3H EIF3I EIF3K EIF3L EIF3M EIF4A1 EIF4A2 EIF4A3 EIF4B EIF4EBP2 EIF4G2 EIF4G3 EIF4H EIF5 EIF5A EIF5B EIF6 ELF1 ELF2 ELOB ELOC EMB EMC3 EMC4 EMC7 EMP3 ENO1 ENSA ENY2 EP300 EPB41 EPC1 EPRS1 EPS15 ERBIN ERCC5 ERICH1 ERLEC1 ERN1 ERP29 ERP44 ESCO1 ETS1 EVI2B EVL EWSR1 EXOSC6 EZR FAAP20 FAM107B FAM111A FAM117A FAM133B FAM199X FAM204A FAM32A FAM50A FAM76B FAM89B FAU FBL FBXL5 FBXO9 FBXW11 FBXW7 FCER1G FCGR3A FCMR FCRL6 FDFT1 FDPS FERMT3 FGD3 FGFBP2 FGFR1OP2 FGL2 FGR FIBP FIS1 FKBP11 FKBP2 FKBP3 FKBP5 FKBP8 FLI1 FLNA FLOT1 FLOT2 FMNL1 FMR1 FNBP1 FNBP4 FNIP1 FNTA FOS FOSB FOSL2 FOXJ3 FOXN3 FOXP1 FRG1 FRYL FSAF1 FTH1 FTL FUBP1 FUNDC2 FUS FXR1 FXYD5 FYB1 FYN FYTTD1 G3BP1 G3BP2 GABARAPL1 GABARAPL2 GADD45B GADD45GIP1 GALNT10 GALNT3 GANAB GAPDH GATAD2A GBP1 GBP2 GBP5 GCC2 GCHFR GDI2 GFOD1 GGNBP2 GHITM GID8 GIMAP1 GIMAP4 GIMAP6 GIMAP7 GK5 GLG1 GLIPR1 GLIPR2 GLRX GLRX3 GLRX5 GLS GMCL1 GMFG GMPS GNAI2 GNAI3 GNAS GNB1 GNB2 GNG2 GNG5 GNLY GNPTAB GOLGA4 GOLGA7 GOLGB1 GOLM2 GON4L GOPC GPATCH8 GPBP1 GPBP1L1 GPR65 GPRIN3 GPSM3 GPX4 GRB2 GRHPR GRK2 GRK6 GSAP GSDMD GSE1 GSN GSTO1 GSTP1 GTF2A2 GTF2B GTF2H5 GTF2I GTF3A GTF3C1 GTF3C6 GUK1 GYPC GZMA GZMB GZMH GZMM H1-10 H1-2 H1-3 H1-4 H2AC20 H2AZ2 H3-3A H3-3B H4C3 HADHA HAGH HAPSTR1 HAUS3 HCLS1 HCST HDDC2 HECA HECTD1 HELZ HIF1A HINT1 HIPK1 HIPK2 HLA-A HLA-B HLA-C HLA-DPA1 HLA-DPB1 HLA-E HLA-F HM13 HMG20B HMGB1 HMGB2 HMGN1 HMGN2 HMGN3 HMOX2 HNRNPA0 HNRNPA1 HNRNPA2B1 HNRNPA3 HNRNPAB HNRNPC HNRNPD HNRNPDL HNRNPF HNRNPH1 HNRNPH3 HNRNPK HNRNPL HNRNPM HNRNPU HNRNPUL1 HOOK3 HOPX HP1BP3 HPF1 HSD17B11 HSH2D HSP90AA1 HSP90AB1 HSP90B1 HSPA5 HSPA8 HSPA9 HSPE1 ICAM2 ICAM3 ICE1 ID2 IDH2 IDH3G IDI1 IDS IER2 IER5 IFI16 IFI27L2 IFI35 IFITM2 IFITM3 IFNAR2 IFNGR1 IFRD1 IGBP1 IGF2R IGFBP7 IK IKZF1 IKZF3 IL10RA IL16 IL2RB IL2RG ILF3 ILKAP IMP3 INPP4A INPP5D IP6K2 IQGAP1 IQGAP2 IQSEC1 IRF1 IRF2 IRF2BP2 IRF3 ISCU ISG15 ISG20 IST1 ITCH ITGA4 ITGAE ITGAL ITGAM ITGB1 ITGB1BP1 ITGB2 ITK ITM2B ITPRIP ITSN2 IVNS1ABP JADE1 JAK1 JAKMIP2 JARID2 JMJD1C JMJD6 JOSD1 JTB JUN JUNB JUND KANSL1 KAT6A KAT6B KCNAB2 KCTD10 KDELR2 KDM2A KDM5A KHDRBS1 KIAA1143 KIF2A KIF5B KIFAP3 KIN KLF10 KLF12 KLF13 KLF2 KLF3 KLF6 KLHDC3 KLHDC4 KLHL24 KLRB1 KLRD1 KLRF1 KLRG1 KMT2A KMT2C KMT2E KMT5B KPNA3 KPNA4 KPNB1 KRABD5 KRAS KRR1 KRTCAP2 KTN1 LAIR1 LAIR2 LAMP1 LAMTOR1 LAMTOR2 LAMTOR4 LAMTOR5 LAP3 LAPTM4A LAPTM5 LARP7 LARS1 LASP1 LAT LAT2 LBH LBR LCK LCP1 LCP2 LDHA LDHB LEPROTL1 LGALS1 LIMD2 LITAF LMAN2 LMO4 LNPEP LPCAT1 LPGAT1 LPIN1 LPP LPXN LRP10 LRPAP1 LRRFIP1 LSM1 LSM14A LSM3 LSM5 LSM7 LSM8 LSP1 LUC7L3 LY6E LYAR LYRM2 LYST LYZ LZIC M6PR MACF1 MAF MAF1 MAFF MAGOH MALT1 MAN1A1 MAN1A2 MANF MAP1LC3B MAP2K2 MAP3K2 MAP3K8 MAP4 MAPK1 MAPK14 MAPK1IP1L MAPRE1 MAPRE2 MARCHF7 MARK3 MAT2B MATK MAX MAZ MBD2 MBD4 MBNL1 MBP MCL1 MCTP2 MDH1 MDM4 ME2 MEAF6 MECP2 MED10 MED13L MED28 MED30 MED6 MEF2A MESD METAP2 METRNL METTL23 METTL9 MFF MFNG MGAT1 MGAT4A MGMT MGST3 MIA3 MIB2 MICOS10 MIDN MIEN1 MIER1 MIF MIGA1 MINDY2 MIS18BP1 MITD1 MKNK2 MLEC MLLT6 MMP24OS MNAT1 MOAP1 MOB1A MOB3A MORC3 MPC1 MPC2 MPG MPHOSPH8 MPPE1 MRE11 MRFAP1 MRFAP1L1 MRPL18 MRPL20 MRPL33 MRPL34 MRPL36 MRPL41 MRPL42 MRPL43 MRPL52 MRPL54 MRPL55 MRPL57 MRPL9 MRPS10 MRPS12 MRPS16 MRPS18C MRPS21 MRPS26 MRPS31 MRPS34 MRPS6 MSL1 MSN MT-ATP6 MT-ATP8 MT-CO1 MT-CO2 MT-CO3 MT-CYB MT-ND1 MT-ND2 MT-ND3 MT-ND4 MT-ND4L MT-ND5 MT-ND6 MT2A MTDH MTIF3 MTPN MTR MTSS1 MVD MXD4 MYBL1 MYCBP2 MYDGF MYH9 MYL12A MYL12B MYL6 MYLIP MYO1F MYO1G MYOM2 MYSM1 MZT2A MZT2B N4BP1 N4BP2L2 NAA38 NAA50 NACA NADSYN1 NAP1L1 NAP1L4 NARS1 NASP NAXE NCBP2 NCBP2AS2 NCBP3 NCK1 NCKAP1L NCOA1 NCOA2 NCOA3 NCOA4 NCOA7 NCOR1 NCR1 NDUFA1 NDUFA10 NDUFA11 NDUFA12 NDUFA2 NDUFA3 NDUFA5 NDUFA6 NDUFAF8 NDUFB1 NDUFB10 NDUFB2 NDUFB3 NDUFB4 NDUFB7 NDUFB8 NDUFB9 NDUFC2 NDUFS5 NDUFS6 NDUFS7 NDUFS8 NDUFV1 NDUFV2 NECAP2 NEDD8 NEU1 NFAT5 NFATC2 NFATC3 NFE2L2 NFKBIA NGDN NGLY1 NHERF1 NIBAN1 NIPBL NKG7 NKTR NLRC5 NLRP1 NMT1 NOC2L NOL7 NONO NOP10 NOP53 NOP56 NOP58 NPEPPS NPM1 NPRL2 NR1H2 NR3C1 NR4A2 NRBP1 NRDC NSA2 NSD1 NSD3 NSF NSL1 NSMCE3 NSUN6 NUB1 NUCKS1 NUCLEOLIN NUDC NUDT21 NUFIP2 NUMA1 NUMB NUP210 NUTF2 OAZ1 OCIAD1 OCIAD2 ODF2L OGA OGFR OGFRL1 OGT OPTN ORAI1 ORMDL1 OSBPL8 OST4 OSTC OSTF1 OSTM1 OTULIN OXLD1 P2RY8 P4HB PA2G4 PABPC1 PABPC4 PABPN1 PACS1 PAFAH1B1 PAK2 PAN3 PAPOLA PARK7 PARP1 PARP14 PARP15 PARP4 PARP8 PARP9 PAXX PBRM1 PBXIP1 PCBP1 PCBP2 PCF11 PCGF5 PCID2 PCM1 PCMT1 PCMTD1 PCNP PCNX1 PCNX4 PCSK7 PDAP1 PDCD10 PDCD2 PDCD4 PDCD5 PDCD6 PDCD6IP PDCL3 PDE3B PDE4D PDGFD PDIA3 PDIA6 PDS5B PEBP1 PET100 PFDN2 PFDN5 PFN1 PGAM1 PGK1 PGLS PHACTR2 PHACTR4 PHB2 PHC3 PHF11 PHF14 PHF20 PHF20L1 PHF3 PHIP PHKB PHPT1 PIAS2 PICALM PIH1D1 PIK3AP1 PIK3CA PIK3IP1 PIK3R1 PILRB PIN1 PIN4 PIP4K2A PITPNB PITPNC1 PJA2 PKM PKN1 PKN2 PLAAT3 PLAAT4 PLAC8 PLCB2 PLCG2 PLEK PLEKHA1 PLEKHA2 PLEKHA3 PLEKHB2 PLEKHF1 PLEKHO1 PMPCB PNISR PNKD PNKP PNN PNPLA8 PNRC1 PNRC2 POLE3 POLE4 POLR1D POLR1H POLR2A POLR2C POLR2F POLR2G POLR2H POLR2J POLR2J3 POLR2K POLR2L POLR3GL POM121C POMP POP5 POU2F2 PPDPF PPIA PPIB PPIG PPIL2 PPM1A PPM1G PPM1K PPM1L PPP1CA PPP1CB PPP1CC PPP1R10 PPP1R11 PPP1R12A PPP1R15A PPP1R15B PPP1R18 PPP1R2 PPP1R35 PPP1R7 PPP2R5A PPP2R5C PPP2R5E PPP3CA PPP4C PPP4R2 PPP4R3A PPP4R3B PPP6R1 PPP6R3 PRDM2 PRDX2 PRDX5 PRDX6 PRELID1 PREX1 PRF1 PRKACB PRKAR1A PRKCB PRKCH PRKCSH PRKDC PRMT1 PRMT2 PRP4K PRPF38B PRPF40A PRPF8 PRR13 PRRC2B PRRC2C PRSS23 PSAP PSIP1 PSMA1 PSMA2 PSMA4 PSMA5 PSMA7 PSMB1 PSMB2 PSMB3 PSMB4 PSMB6 PSMB8 PSMB9 PSMC5 PSMC6 PSMD13 PSMD4 PSMD7 PSMD8 PSME1 PSME2 PSTPIP1 PTBP1 PTBP3 PTGDR PTGDS PTGER4 PTGES3 PTK2B PTMA PTP4A2 PTPN12 PTPN18 PTPN2 PTPN22 PTPN4 PTPN7 PTPRA PTPRC PTPRE PTRHD1 PUM2 PURA PUS7L PXN PYCARD PYHIN1 PYURF QKI R3HDM2 RAB10 RAB11A RAB11FIP1 RAB14 RAB18 RAB1B RAB21 RAB27A RAB29 RAB2A RAB37 RAB4B RAB5IF RAB6A RAB7A RAB8A RAB8B RAB9A RABAC1 RABEP1 RABGAP1L RAC1 RAC2 RACK1 RAD21 RAD23A RAD23B RAF1 RALBP1 RAN RAP1A RAP1B RAP1GDS1 RAP2B RAPGEF1 RASA2 RASA3 RASAL3 RASGRP1 RASSF1 RASSF3 RASSF5 RB1 RBBP4 RBBP7 RBIS RBL2 RBM22 RBM23 RBM25 RBM26 RBM3 RBM33 RBM39 RBM48 RBM5 RBM6 RBM8A RBMX RBX1 RC3H1 RCN2 RCSD1 RECQL REEP5 REL RELA RER1 RERE RESF1 REST RETREG3 REX1BD RFC1 RFTN1 RGS19 RGS2 RHEB RHOA RHOBTB3 RHOC RIN3 RIOK3 RIPOR2 RIT1 RNASEH2C RNASET2 RNF115 RNF125 RNF145 RNF166 RNF168 RNF181 RNF19A RNF213 RNF216 RNF7 RNH1 RNMT RNPEPL1 RNPS1 RO60 ROCK1 ROMO1 RORA RPA2 RPAP2 RPAP3 RPL10 RPL10A RPL11 RPL12 RPL13 RPL13A RPL14 RPL15 RPL17 RPL18 RPL18A RPL19 RPL21 RPL22 RPL22L1 RPL23 RPL23A RPL24 RPL26 RPL27 RPL27A RPL28 RPL29 RPL3 RPL30 RPL31 RPL32 RPL34 RPL35 RPL35A RPL36 RPL36A RPL36AL RPL37 RPL37A RPL38 RPL39 RPL4 RPL41 RPL5 RPL6 RPL7 RPL7A RPL7L1 RPL8 RPL9 RPLP0 RPLP1 RPLP2 RPS10 RPS11 RPS12 RPS13 RPS14 RPS15 RPS15A RPS16 RPS17 RPS18 RPS19 RPS19BP1 RPS2 RPS20 RPS21 RPS23 RPS24 RPS25 RPS26 RPS27 RPS27A RPS27L RPS28 RPS29 RPS3 RPS3A RPS4X RPS4Y1 RPS5 RPS6 RPS6KA3 RPS7 RPS8 RPS9 RPSA RRBP1 RRP36 RSBN1 RSBN1L RSF1 RSL24D1 RSRC1 RSRC2 RSRP1 RTCB RTF1 RTF2 RTN3 RTN4 RUNX1 RUNX3 RWDD1 S100A10 S100A11 S100A4 S100A6 S100A8 S1PR4 S1PR5 SACM1L SAFB SAFB2 SAMD3 SAMD9 SAMHD1 SAP18 SAP30BP SAR1A SARAF SASH3 SAT1 SAT2 SATB1 SBDS SCAF11 SCAMP2 SCAND1 SCLT1 SCNM1 SCP2 SDF2 SDF4 SDHD SEC11A SEC22B SEC61B SEC61G SEC62 SEL1L SELENOF SELENOH SELENOK SELENOS SELENOT SELENOW SELPLG SEMA4D SENP6 SEPTIN6 SEPTIN7 SEPTIN9 SERBP1 SERF2 SERINC1 SERINC3 SERP1 SERPINB1 SERPINB6 SERPINB9 SERTAD1 SET SETD2 SETD5 SETX SF1 SF3A3 SF3B1 SF3B2 SF3B5 SFI1 SFPQ SFSWAP SFT2D2 SH2D1A SH2D1B SH2D2A SH3BGRL3 SH3BP2 SH3BP5 SH3GLB1 SH3KBP1 SHFL SHKBP1 SHOC2 SHPRH SIGIRR SIK3 SIPA1 SIRT7 SKAP1 SKIC3 SKP1 SLAIN2 SLAMF7 SLC15A4 SLC25A3 SLC25A39 SLC25A5 SLC25A6 SLC2A3 SLC38A1 SLC38A2 SLC39A10 SLC3A2 SLC44A2 SLCO4C1 SLFN12L SLFN13 SLFN5 SLIRP SLK SLTM SLU7 SMAD2 SMAP1 SMAP2 SMARCA2 SMARCA5 SMARCC1 SMARCC2 SMARCE1 SMC1A SMC4 SMC5 SMCHD1 SMDT1 SMG1 SMG6 SMIM14 SMIM26 SMNDC1 SNAP29 SNRK SNRNP200 SNRNP27 SNRPB SNRPB2 SNRPD1 SNRPD2 SNRPD3 SNRPE SNRPF SNRPG SNRPN SNU13 SNX2 SNX3 SNX5 SOD1 SOD2 SON SORL1 SOS2 SP100 SP140L SP3 SPAG7 SPAG9 SPART SPATA13 SPCS2 SPCS3 SPEN SPG7 SPN SPOCK2 SPON2 SPSB3 SPTAN1 SPTBN1 SQSTM1 SREK1 SREK1IP1 SRGN SRI SRP14 SRP19 SRP72 SRPK2 SRPRA SRRM1 SRRM2 SRSF1 SRSF10 SRSF11 SRSF2 SRSF3 SRSF4 SRSF5 SRSF7 SRSF9 SS18L2 SSB SSBP3 SSBP4 SSH1 SSH2 SSR1 SSR2 SSR4 SSU72 ST13 ST3GAL1 ST6GAL1 STAG2 STAT1 STAT3 STAT4 STIM2 STK10 STK17A STK17B STK24 STK26 STK38 STK39 STK4 STOM STOML2 STT3B STUB1 STX16 STX7 STX8 STXBP3 SUB1 SUCLG1 SUGT1 SUMO1 SUMO2 SUN2 SUPT16H SUPT20H SURF1 SURF4 SUSD1 SUZ12 SYAP1 SYF2 SYNE1 SYNE2 SYNRG SYTL1 SYTL2 SYTL3 SZRD1 TACC1 TADA3 TAF10 TAF12 TAF15 TAF1D TAF7 TAGLN2 TANK TAOK1 TAOK3 TAP1 TAPBP TARS3 TASOR TAX1BP1 TBC1D10C TBC1D5 TBCA TBCB TBX21 TC2N TCEA1 TCF25 TERF1 TERF2IP TES TET2 TEX264 TFDP2 TGFB1 TGFBR1 TGFBR2 TGFBR3 TGOLN2 THOC2 THOC7 THRAP3 THUMPD1 TIA1 TIAL1 TIMM17B TIPRL TLE4 TLE5 TLK1 TLN1 TM2D1 TM9SF2 TM9SF3 TMA7 TMBIM4 TMBIM6 TMC6 TMCO1 TMED10 TMED5 TMED9 TMEM120B TMEM123 TMEM126B TMEM134 TMEM14B TMEM160 TMEM165 TMEM167A TMEM167B TMEM179B TMEM183A TMEM208 TMEM219 TMEM230 TMEM243 TMEM256 TMEM258 TMEM259 TMEM50A TMEM59 TMEM71 TMEM9B TMIGD2 TMOD3 TMPO TMSB10 TMSB4X TMX3 TMX4 TNFAIP3 TNFAIP8 TNFRSF1B TNIK TNIP1 TNPO1 TNRC6A TNRC6B TOMM20 TOMM5 TOMM7 TOP1 TOP2B TPI1 TPM3 TPM4 TPP2 TPR TPST2 TPT1 TRA2A TRA2B TRABD TRAF3IP3 TRAF5 TRAM1 TRAPPC1 TRAPPC10 TRAPPC2 TRAPPC3 TRAPPC4 TRIM22 TRIM28 TRIM33 TRIM44 TRIM52 TRIM56 TRIP12 TRIR TRMT112 TRPC4AP TRPV2 TSC22D3 TSC22D4 TSEN54 TSHZ1 TSLIG1 TSN TSNAX TSPO TSPYL2 TSTD1 TTC1 TTC14 TTC19 TTC3 TTC39C TUBA1B TUBA4A TUBB4B TUBGCP2 TUT4 TUT7 TWF2 TXK TXN TXNDC9 TXNIP TXNL4A TXNRD1 TYROBP U2SURP UBA52 UBA6 UBALD2 UBAP2L UBB UBC UBE2A UBE2B UBE2D2 UBE2D3 UBE2E3 UBE2F UBE2K UBE2L3 UBE2L6 UBE2M UBE2S UBE3A UBL3 UBL5 UBLCP1 UBN1 UBR1 UBR2 UBR4 UBTF UBXN1 UBXN2A UBXN4 UCP2 UFL1 UGP2 UHMK1 UIMC1 UPF2 UPF3A UPP1 UQCR10 UQCR11 UQCRB UQCRC2 UQCRFS1 UQCRH UQCRQ URI1 USF2 USO1 USP15 USP16 USP24 USP25 USP28 USP3 USP33 USP34 USP47 USP48 USP7 UTP3 UTRN UXT VAMP2 VAMP5 VAMP8 VAPA VASP VAV3 VCL VCP VDAC1 VDAC2 VDAC3 VIM VPS13C VPS26A VPS28 VPS29 VPS36 VPS37B VPS4A VPS4B VPS51 WAC WAPL WAS WASF2 WBP11 WDFY1 WDR26 WDR33 WDR45 WDR82 WIPF1 WNK1 WSB1 WTAP XAF1 XBP1 XCL2 XPA XPO1 XRCC5 XRCC6 XRN1 XRN2 YBX1 YES1 YIPF4 YME1L1 YPEL1 YPEL3 YPEL5 YTHDC1 YWHAB YWHAE YWHAQ YWHAZ YY1 ZAP70 ZBTB1 ZBTB35 ZBTB37 ZBTB38 ZBTB44 ZBTB7A ZC3H13 ZC3H15 ZC3H18 ZC3HAV1 ZCCHC17 ZEB2 ZFAND6 ZFC3H1 ZFP36 ZFP36L1 ZFP36L2 ZFPM1 ZFR ZMAT2 ZMYND11 ZNF106 ZNF207 ZNF24 ZNF276 ZNF292 ZNF32 ZNF326 ZNF428 ZNF430 ZNF638 ZNF644 ZNF652 ZNF655 ZNF706 ZNF721 ZNF770 ZNF91 ZNHIT1 ZNHIT3 ZNRF2 ZRANB2
Column: Table_5.xlsx-NK_SUBSETS_DEGs-gene
Caption: ADT level and SPON2, NKG7, FGFBP2, KLRB1, and MYOM2 on the RNA level ( **Supplementary Table 5**)  Gene and protein markers of de novo NK cell clusters  Click here for additional data file

Paper: PMC9135966
